Paper: PMC6994936
Gene lists read by software from the paper's tables and supplementary files (Rummagene). Names were converted to human gene symbols, whatever the organism studied; row order is not kept.

Column: dez191.nxml--Unnamed_0
Caption: saline (TBS) to minimize cross-reactivity. Primary antibodies, dilutions and retrieval buffers are listed in **Table II**  Antibody dilutions, retrieval buffer and detailsOCT4NANOGAP2γMAGE-A4AMHSOX9cPARPBrdUCOUP-TFIICYP11A1CYP17A13β-HSDγH2AXSCP3FOXL2WNT4FGF9
Genes (9): AMH CYP11A1 CYP17A1 FGF9 FOXL2 NANOG POU5F1 SOX9 WNT4
